Source: Rummagene, which extracts columns of genes from supplementary tables. Genes are given as human symbols even where the study used another organism, and not in the table's order.

Genes (20): AHNAK2 ANTXR1 CEACAM6 COL12A1 FN1 ITGA2 KRT19 LAMB3 LAMC2 PDK4 PLAC8 POSTN SERPINB5 SLC6A14 SLPI SULF1 THBS2 TMC5 TSPAN1 VCAN
Column: 41598_2021_Article_90077.nxml--Gene
Caption: database. The PPI network of DEGs consisted of 58 nodes and 811 edges (Fig. **4**)  MCODE cluster scores on PPI network of differentially expressed genesA. Cluster-1, combined score: 22.6LAMC2LAMB3ITGA2FN1THBS2B. Cluster-2, combined score: 16.4VCANCOL12A1

Genes (7): COL12A1 FN1 ITGA2 LAMB3 LAMC2 THBS2 VCAN
Column: 41598_2021_Article_90077.nxml--Query_term

Paper: PMC8131351
